Source: Rummagene, which extracts columns of genes from supplementary tables. Genes are given as human symbols even where the study used another organism, and not in the table's order.

Genes (7): PTEN, RAC1, PIK3CA, KRAS, HRAS, PTPRT, FGFR2
Column: ijms-26-04572.nxml-Table_1-Additional_Oncogenic_Mutated_Genes

Paper: PMC12111172
